Gene lists read by software from the paper's tables and supplementary files (Rummagene). Names were converted to human gene symbols, whatever the organism studied; row order is not kept.

Genes (99): CD59 TPST2 TREM2 TFF3 CDON EFNB1 MXRA7 SELENOM TNFRSF11B SCARF2 VWC2 DLK2 NET1 UCN3 RET HSPB6 SET NDST1 SMOC1 RSPO3 CNTD1 AIF1L CXCL9 ITIH3 GAS1 SAXO6 NELL1 TIMP4 NNMT SPON2 RSPO1 PXDN CD46 CCDC80 ATF6 RSPO4 SLPI CRIP2 PENK WFDC2 TNFRSF19 CPLX2 FCN2 ROR2 EDA2R CLMP ASB9 THBS2 ACVRL1 FSTL3 RBFOX2 LTBP4 EGFR EFNB2 UNC5B SLIT2 DPY30 STX12 IGFALS DSC2 GDF15 ATOX1 SOD3 WFDC1 CDCP1 LRP11 CAPG NMB PTPRJ PTN MFAP2 FLRT2 CPLX1 EFEMP1 NPDC1 ATL1 MMP12 EPHB2 STX8 ALDOB CILP2 DLL1 NAGPA SMOC2 SVEP1 CHI3L1 ADAMTS5 MYL6B TWSG1 ACYP2 LRP10 EWSR1 PIANP PARVA ERBB3 CHGB MASP1 CSRP3 TNFSF15
Column: ACEL-19-e13250-s002.xlsx-Suppl_Table_10_prediction200-Unnamed_1
Caption: most of these age‐associated proteins were common to OPEL and OPUS (Figure 2; Tables **S1**)  Tables S9–S18  Click here for additional data file

Genes (50): AIF1L TFF3 WFDC2 SCARF2 SMOC1 CXCL9 MYL6B MFAP2 RSPO4 CAPG SLIT2 ASB9 IGFALS VWC2 CCDC80 SLPI EFEMP1 ATF6 SELENOM WFDC1 TNFRSF19 SET PTN ROR2 GAS1 CNTD1 RSPO1 CRIP2 NDST1 TREM2 MMP12 RSPO3 PENK TNFRSF11B HSPB6 NPDC1 ADAMTS5 TWSG1 PXDN RET SVEP1 SMOC2 GDF15 FSTL3 UNC5B NMB ATL1 CDCP1 CDON EGFR
Column: ACEL-19-e13250-s002.xlsx-Suppl_Table_11_prediction100-Unnamed_1
Caption: most of these age‐associated proteins were common to OPEL and OPUS (Figure 2; Tables **S1**)  Tables S9–S18  Click here for additional data file

Genes (27): TWSG1 ROR2 HSPB6 SET SMOC1 FSTL3 RSPO1 CRIP2 PTN TREM2 CNTD1 CCDC80 SCARF2 TFF3 ASB9 EFEMP1 RET SELENOM GDF15 SVEP1 RSPO3 WFDC2 PXDN RSPO4 TNFRSF11B CDCP1 EGFR
Column: ACEL-19-e13250-s002.xlsx-Suppl_Table_12_prediction50-Unnamed_1
Caption: most of these age‐associated proteins were common to OPEL and OPUS (Figure 2; Tables **S1**)  Tables S9–S18  Click here for additional data file

Genes (16): SVEP1 SET RET TNFRSF11B PTN EGFR TREM2 EFEMP1 RSPO1 NMB SCARF2 WFDC2 SMOC1 FSTL3 CCDC80 GDF15
Column: ACEL-19-e13250-s001.docx-2-Target
Caption: growth factor receptor (ERBB1), a2‐antiplasmin, and A disintegrin and metalloproteinase with thrombospondin motifs 13 (AT**S1**)  Supplementary Material  Click here for additional data file

Genes (16): CDON EGFR CDCP1 SCARF2 CCDC80 SMOC1 GDF15 RSPO1 HSPB6 SLPI FSTL3 WFDC2 PXDN PTN ASB9 EFEMP1
Column: ACEL-19-e13250-s001.docx-3-Target
Caption: growth factor receptor (ERBB1), a2‐antiplasmin, and A disintegrin and metalloproteinase with thrombospondin motifs 13 (AT**S1**)  Supplementary Material  Click here for additional data file

Paper: PMC7681045
